Paper: PMC10925394
Source: Rummagene, which extracts columns of genes from supplementary tables. Genes are given as human symbols even where the study used another organism, and not in the table's order.

Column: nihpp-rs3921355v1.nxml-Table_1-Gene
Genes (13): MASP2 CENPF ABCB1 ALKBH8 EXPH5 RGL4 FCRL4 PDZD8 TTC12 SLC16A9 TTC28 OR5K1 CSAD
